Paper: PMC11415886
Gene lists read by software from the paper's tables and supplementary files (Rummagene). Names were converted to human gene symbols, whatever the organism studied; row order is not kept.

Column: mmc1.docx-4-Gene_name
Genes (8): ATF3, FTH1, GAPDH, GPX4, HELLS, SCD, SLC7A11, UBR5
